Paper: PMC7487912
Source: Rummagene, which extracts columns of genes from supplementary tables. Genes are given as human symbols even where the study used another organism, and not in the table's order.

Column: 12870_2020_Article_2614.nxml--Samples
Caption: AhNFR5 hairy roots caused Nod- phenotype of sample F1, F3, F6 and F9 (Table **4**)  Mutation genotype and nodulation phenotype of independent AhNFR5-edited hairy rootAtF1F2F3F4F5F6F7F8F9F10
Genes (8): F8, F5, F2, ATP5PF, F10, F9, F7, F3

Column: 12870_2020_2614_MOESM1_ESM.docx-1-Samples
Caption: Using the coding DNA sequences (CDS) of GmNFR**1**  Additional file 1 Fig. S1. DNA sequence homology of AhNFR genes in peanut. Fig. S2. Schematics of gene sequence, target sites and the regions of examined PCR products of AhNFR genes in transgenic hairy roots. (A) AhNFR1A2 and AhNFR1B2 genes, (B) AhNFR5A and AhNFR5B genes. NFR1AB1, NFR1AB2, NFR5AB1, NFR5AB2, and NFR5B are gRNAs. AhNFR1-EX-h, AhNFR5-EX-h, AhNFR5B-EX-h represent amplicons covering the target sites for examining the edited gene sequence. Fig. S3. PCR products of AhNFR1 gene in transgenic hairy roots. M: 1 kb plus marker; H1-H12: transgenic AhNFR1 samples; P1-P3: hairy roots with P201G empty vector; WT: Tifrunner peanut; −: negative control. Fig. S4. PCR products of AhNFR5 gene in transgenic hairy roots. M: DL2000 marker; F1-F10: transgenic AhNFR5 samples; P1-P3: hairy roots with P201G empty vector; WT: Tifrunner peanut; −: negative control. Fig. S5. PCR products of AhNFR5B gene in transgenic hairy roots. M: 1 kb plus marker; 5B1-5B10: transgenic AhNFR5B samples; P1-P3: hairy roots with P201G empty vector; WT: Tifrunner peanut; −: negative control. Table S1. Percentage of different CRISPR/Cas9-caused mutations at AhNFR1A2 and AhNFR1B2 DNA sequence sites of transgenic AhNFR1 hairy roots. Table S2. Percentage of different CRISPR/Cas9-caused mutations at AhNFR5A and AhNFR5B DNA sequence sites of transgenic AhNFR5 hairy roots. Table S3. The primers of AhNFR genes. Table S4. The primers of q-PCR of AhNFR genes. Table S5. Primers for constructing and examining CRISPR/Cas9:AhNFR vectors. Table S6. Primers for amplifying the target genes of transgenic AhNFR hairy roots
Genes (7): F5, F7, F3, F10, F9, F2, F8
